Paper: PMC10232804
Gene lists read by software from the paper's tables and supplementary files (Rummagene). Names were converted to human gene symbols, whatever the organism studied; row order is not kept.

Column: Table_2.xlsx-Sheet1-Table_S2_Gene_sets_for_immune_cells_or_immune_fractions
Caption: Click here for additional data file
Genes (5): CD83, TGFBI, CCL1, LAMP3, HACL2

Column: Table_2.xlsx-Sheet1-Unnamed_1
Caption: Click here for additional data file
Genes (5): LGALS9, VSIR, PDCD1LG2, CD274, NECTIN3

Column: Table_2.xlsx-Sheet1-Unnamed_2
Caption: Click here for additional data file
Genes (11): CD40, TNFSF18, CD58, CD70, TNFSF8, TNFSF15, TNFSF4, TNFSF14, TNFSF9, ICOSLG, SLAMF1

Column: Table_2.xlsx-Sheet1-Unnamed_3
Caption: Click here for additional data file
Genes (10): BACH2, BLK, CD79B, FCRL3, FCRL1, BANK1, CD79A, RALGPS2, HVCN1, BTLA

Column: Table_2.xlsx-Sheet1-Unnamed_4
Caption: Click here for additional data file
Genes (257): TNFAIP3, CXCL10, TNFSF11, IFNA6, IL22RA1, CXCL14, IL1R1, CCL2, TNFSF14, CSF2RA, XCL2, CCL3L1, IFNLR1, IL12RB2, TNFSF13, IL17REL, BMP7, IL6ST, IFNG, CXCL16, IFNA8, IL10RB, TGFBR1, CXCL12, TNFRSF18, IL1R2, CXCL11, IFNA4, IL31RA, TNFRSF9, IL36RN, TNFAIP1, CXCL9, TNFSF10, IL18, IL6, TNFSF4, IL1RAPL1, CCL5, IL17D, IL17A, IL20RB, CCL21, IL32, CSF3R, IFNE, TGFBRAP1, TNFSF8, CCL22, IL17RC, CXCR4, CCR1, IL2RG, BMP1, CSF2, TNFRSF21, CSF2RB, IL12B, ILK, TNFRSF10C, CSF3, CXCL17, CCL26, BMPR1A, IFNA16, CCR6, TNFAIP2, ILF2, IL36A, IL17RB, IL31, IL18BP, ILDR2, IL4I1, CCL3L3, BMP8B, CCL4L1, IFNGR1, IL33R, IL7R, CXCL1, IL2, IL12RB1, TNFRSF6B, IL15, TNFSF9, IL11RA, TNFSF12-TNFSF13, IL13, IFNA7, IL37, TNFRSF8, BMP2, CXCL3, CCL3, IFNA13, IL25, BMP5, TNFAIP8, IL18RAP, TNFRSF10B, BMP15, TNFRSF13C, IL24, BMPER, TNFSF12, ILDR1, IL2RA, BMP6, CCL18, IL36R, IL34, IL10RA, IL3, IL38, IL18R1, IFNA14, TNFRSF1B, CCRL2, TGFB2, IL13RA1, CXCR5, CCR5, IL12A, CCL8, TNFSF15, IFNAR2, IL17RA, TIPE1, CXCL6, IL17B, BMP4, BMP10, IL20RA, IFNA2, TNFRSF11A, TNFRSF10D, CCR8, CCL20, IL1RAP, IL17RE, CSF1R, CCR9, TNFRSF17, IFNK, NOCT, EPOR, IL4R, IL2RB, TNFRSF14, IL22RA2, TNF, IL22, IFNA5, TNFRSF12A, IL17RD, ILKAP, IL27RA, IFNAR1, TNFSF18, XCL1, IL9, TGFA, CCL28, CX3CR1, CXCL5, EPO, TNFRSF13B, IFNL3, TIPE2, CXCL13, CX3CL1, TNFAIP6, IL4, IL1RN, CCR4, TNFRSF25, ILF3, IFNA21, TNFRSF4, IL5, IL27, TNFRSF1A, IL6R, IL20, BMPR1B, BMPR2, CXCR2, IFNA17, CCR10, IL9R, IL21R, IL7, CCL11, CCL27, IL23A, IL5RA, IL19, BMP2K, IFNW1, IFNL2, IL3RA, IL10, CXCL2, IFNL1, CCL14, TNFSF13B, CCL16, IFNA1, IL13RA2, CCL15, TNFRSF19, TIPE3, IL1RAPL2, IL1B, IL16, IL36B, CCL24, BMP8A, IL21, CCL25, IFNGR2, IFNA10, CCR7, TNFRSF10A, TGFBR3, CCR2, TGFB3, CCL4, CXCR3, IL1A, IL33, TNFRSF11B, CCL7, IL23R, TGFBR2, CXCR6, CCL17, CSF1, IL36G, CXCR1, TGFB1I1, CCR3, TPO, IFNB1, IL11, IL17C, BMP3, CCL19, CXCL8, IL26, TGFB1, CCL23, CCL1, IL15RA, IL17F, CCL13

Column: Table_2.xlsx-Sheet1-Unnamed_6
Caption: Click here for additional data file
Genes (47): CD160, TNFSF18, NRP1, TNFSF9, ICOSLG, TNFRSF14, LGALS9, CD40LG, LAG3, HAVCR2, CD40, TNFSF14, VSIR, CD70, TMIGD2, CD274, CD28, PDCD1LG2, ICOS, LAIR1, TIGIT, TNFRSF18, ADORA2A, TNFSF4, CD48, CD80, BTNL2, IDO1, TNFRSF8, CD27, IDO2, PDCD1, CD200, HHLA2, TNFSF15, CD86, CD44, CTLA4, KIR3DL1, CD200R1, TNFRSF25, TNFRSF4, VTCN1, CD244, BTLA, CD276, TNFRSF9

Column: Table_2.xlsx-Sheet1-Unnamed_9
Caption: Click here for additional data file
Genes (20): HLA-DRB1, HLA-B, HLA-F, HLA-DPA1, HLA-DOB, HLA-DQA2, HLA-A, HLA-DMA, HLA-C, HLA-G, HLA-DRB5, HLA-DRA, HLA-DPB1, HFE, HLA-DQB1, HLA-DOA, HLA-DMB, HLA-DQA1, HLA-DQB2, HLA-E

Column: Table_2.xlsx-Sheet1-Unnamed_11
Caption: Click here for additional data file
Genes (15): CXCL13, CD8B, IL12A, CXCL9, GZMB, GNLY, TBX21, CXCL10, CD19, IFNG, CCL5, STAT1, PRF1, IL12B, IRF1

Column: Table_2.xlsx-Sheet1-Unnamed_12
Caption: Click here for additional data file
Genes (9): FUCA1, GPNMB, CLEC5A, CYBB, CD68, HS3ST2, TM4SF19, LGMN, MMP9

Column: Table_2.xlsx-Sheet1-Unnamed_15
Caption: Click here for additional data file
Genes (9): KDM6B, PADI4, NLRP12, MEGF9, TRANK1, HSD17B11, SELL, EVI2B, MNDA

Column: Table_2.xlsx-Sheet1-Unnamed_17
Caption: Click here for additional data file
Genes (40): CD14, MMP7, PLA2G2A, SCARB1, ANXA1, IFIT2, CXCL10, BST2, TIRAP, OAS2, BLNK, RETNLB, CXCL9, PLAT, CCND1, HMOX1, PTGES, OAS1, IFIT3, TLR2, CD276, IFITM3, TNFRSF12A, ICAM1, AIM2, NOX1, OAS3, MX1, PPARG, CD44, REL, LGMN, ITGA2, ISG15, MX2, PLA2G2D, IFIT1, IL33, IL1RN, PLAUR

Column: Table_2.xlsx-Sheet1-Unnamed_18
Caption: Click here for additional data file
Genes (10): PLD4, PHEX, GZMB, LILRA4, IRF7, PTCRA, CXCR3, IRF8, IL3RA, CLEC4C

Column: Table_2.xlsx-Sheet1-Unnamed_19
Caption: Click here for additional data file
Genes (10): HAVCR2, VSIR, CTLA4, LAG3, CD160, CD274, CD244, LAIR1, TIGIT, BTLA

Column: Table_2.xlsx-Sheet1-Unnamed_20
Caption: Click here for additional data file
Genes (13): SLAMF1, CD28, TNFRSF18, ICOS, TNFRSF25, TNFRSF8, CD2, TNFSF14, TNFRSF9, TNFRSF4, CD40LG, CD27, CD226

Column: Table_2.xlsx-Sheet1-Unnamed_23
Caption: Click here for additional data file
Genes (8): IL12RB2, TBX21, CD38, LTA, STAT4, CSF2, CTLA4, IFNG

Column: Table_2.xlsx-Sheet1-Unnamed_24
Caption: Click here for additional data file
Genes (6): LAIR2, CXCR6, IL26, PMCH, SMAD2, GATA3

Column: Table_2.xlsx-Sheet1-Unnamed_25
Caption: Click here for additional data file
Genes (119): GIMAP6, IFFO1, TLR1, CD247, SIT1, SLAMF1, PAX5, IL2RG, IL16, F5, CD86, PVRIG, SELL, MPEG1, INPP5D, EVI2B, TARP, CFH, CD28, TNFRSF4, STAT4, TCL1A, IL2RB, FYB1, HCST, PLAC8, ARHGAP30, GPR18, DOK2, ITGA4, SASH3, SPNS1, IKZF1, ACAP1, CD79A, CLEC2D, CD27, CCR7, ICOS, PAG1, ITK, SH2D1A, PRKCQ, CD3E, CYBB, GPSM3, GIMAP5, NLRC3, TRAF3IP3, GPR171, CD2, XCL2, TRAT1, SELPLG, CORO1A, XCL1, LCK, KLRD1, LAT, CD53, CFHR1, PTPRCAP, FCRL3, MFNG, MS4A6A, HCLS1, ARHGAP25, TIGIT, SLAMF6, CST7, MZB1, NCF4, LY9, P2RY8, IL10RA, CD8A, ARHGAP9, MS4A1, SIRPG, ITM2C, GIMAP4, PTPRC, CCL5, PIK3CD, CSF2RB, TBX21, DOCK11, MAL, CD6, IL7R, CD48, FCRL5, CD3D, CD3G, CCR2, GZMK, TBC1D10C, RIPOR2, PLEK, VAMP5, IRF4, LPXN, ARHGAP15, NCKAP1L, STK10, GLYR1, KLRK1, LAX1, CD40, PARVG, CD38, LCP2, KLHL6, PRKCB, DOCK2, CD52, THEMIS2, GIMAP7, LILRB1

Column: Table_2.xlsx-Sheet1-Unnamed_26
Caption: Click here for additional data file
Genes (70): TIGIT, ICOS, SLC35F2, HS3ST3B1, ACP5, LEPROT, PTPRJ, LAPTM4B, LTA, GCNT1, IKZF2, TNFRSF18, ERI1, AHCYL1, TNFRSF4, LY75, ZBTB38, IL21R, CD274, CHST7, CD177, CASP1, LIMA1, ZNF282, THADA, CSF2RB, BATF, ADAT2, CSF1, IL12RB2, NAB1, IL1R2, ACSL4, CADM1, CCR8, KSR1, IL1R1, LAX1, ANKRD10, SSTR3, NFE2L3, NPTN, GRSF1, MAGEH1, FKBP1A, ETV7, VDR, NFAT5, TRAF3, TFRC, CHST2, ENTPD1, CTSC, SOCS2, RNF145, JAK1, CHRNA6, NETO2, TMEM184C, LAYN, RRAGB, HTATIP2, TMT1A, TMPRSS6, HSDL2, ADPRH, CTLA4, NDFIP2, SSH1, BCL2L1

Column: Table_2.xlsx-Sheet1-Unnamed_27
Caption: Click here for additional data file
Genes (10): IFIT3, ISG20, TNFSF10, MX2, IRF7, MX1, RSAD2, IFIT2, DDX4, IFIT1
